Paper: PMC10658533
Source: Rummagene, which extracts columns of genes from supplementary tables. Genes are given as human symbols even where the study used another organism, and not in the table's order.

Column: BTM2-8-e10592-s002.csv--Unnamed_0; BTM2-8-e10592-s002.csv--gene
Caption: 0.01, we found a total of 3464 genes being differentially expressed (Figure 3a; Figure **S3**)  Table S3. RNA‐seq differential gene expression analysis of HiPSC‐ECs and DiPSC‐ECs. DESeq2 Gene count table showing differentially expressed genes between HiPSC‐EC and DiPSC‐EC samples  Click here for additional data file
Genes (226): ABCA8 ABCC9 ACTA2 ACTG2 ADAM33 ADAMTS5 ADAMTSL5 ADRA2A AFF3 AKAP6 ALDH1A1 ALDH1A2 ALPK2 AMIGO2 ANGPT1 ANXA8 ANXA8L1 ARHGAP8 ARSI ARSJ ASPG ATP7B BCHE BDNF BMP5 C19orf33 CAPN6 CCDC3 CCDC80 CCN4 CD74 CDH3 CDH4 CDHR1 CDX2 CEBPD CLDN11 CLMP CLSTN2 CNTN4 COL14A1 COL16A1 COL2A1 COL3A1 COL4A4 COL6A3 COL8A1 COPZ2 CPNE7 CPZ CRB2 CTSH CXCL14 CYBRD1 CYP2W1 DAAM2 DCN DHRS2 DLG2 DMD DMKN DPP10 DSC3 EBI3 EGFL6 EGFR EPHB2 EPSTI1 FAT3 FBLN5 FEZF2 FGF18 FGFR2 FHOD3 FILIP1L FLRT3 FST FZD1 FZD2 GABRA2 GADD45B GAS7 GATA4 GDF6 GPC3 GPC5 GPR20 GPRC5A GUCY1A1 HAND1 HAPLN3 HGF HOXD13 HSPB6 IGF2 IKZF2 IL18 IP6K3 ITGA11 ITGB3 KCNJ8 KCNMA1 KCTD12 KIF26B KLF5 KRT19 LAMA1 LAMA2 LAMA3 LGALS3BP LIF LIMS2 LMCD1 LMO7 LRP2 LRRC1 LRRC17 LRRC7 LRRN4 LRRTM4 LUM LYPD6B MAB21L2 MAF MAL2 MATN2 MEST MFAP4 MGARP MME MMP23B MOXD1 MXRA5 MYL7 MYOZ2 NOXA1 NPNT NR3C2 NTN4 NXPH2 OLFML2A OLR1 OSCAR OSR1 OXTR PAMR1 PARM1 PCDH18 PCDH7 PCP4 PDE3A PDGFRB PDZRN3 PKDCC PKP2 PLAC9 PLEKHA4 PLEKHA7 PLXDC2 POTEF POTEI PPFIBP2 PPL PPP2R2B PRDM6 PRLR PROM1 PRSS12 PRSS35 RARRES2 RDH10 RHOU ROR2 RSPO2 S1PR3 SBSPON SDC2 SEMA3A SEMA3B SEMA3C SEMA3D SEMA5A SH2D5 SH3GL3 SHISA3 SLC16A6 SLC1A1 SLC1A3 SLC5A5 SLITRK1 SOBP SP9 SPEG SPINT2 ST6GALNAC5 STXBP6 SVEP1 SYNPO SYNPO2 SYPL2 SYT10 TBC1D2 TENM2 TENM3 TGFB2 TGM2 TINAGL1 TLX1 TMEM198 TMT1A TMTC1 TNC TNFRSF19 TNNC1 TNNT2 TNS1 TRHDE TRIM58 VASN VGLL3 VIPR1 WNT2 WNT2B WWC1 ZMAT4 ZNF804A

Column: BTM2-8-e10592-s005.csv--Unnamed_0; BTM2-8-e10592-s005.csv--gene
Caption: found significant differences between cells from healthy individuals vs. diabetic patients (Figure 3d,e; Figure **S4**)  Table S4. RNA‐seq differential gene expression analysis of HiPSCs and DiPSCs. DESeq2 Gene count table showing differentially expressed genes between HiPSC and DiPSC‐ samples  Click here for additional data file
Genes (19): ADRA1D CTAGE4 DLK1 FEZF2 GATD3 H2BC11 IFIT1 IFIT2 INPP5F LILRB3 MEF2B MEIOB METTL27 NNAT PWP2 SLC22A3 TBC1D3 TBC1D3D VWC2
